Paper: PMC13786563 (part 1 of 4)
Source: Rummagene, which extracts columns of genes from supplementary tables. Genes are given as human symbols even where the study used another organism, and not in the table's order.

Column: v1.xml-Table_3-Gene
Genes (6): CXCL3, FOXO1, HSPA1A, SOCS3, HMOX2, LTF

Column: 12864_2026_13308_MOESM1_ESM.xlsx-Table_S14-Unnamed_1; 12864_2026_13308_MOESM1_ESM.xlsx-Table_S14-Unnamed_2
Genes (284): HYOU1, DACT1, RUNX1, EDNRB, ALOX5, MYOD1, SLC4A4, GTSE1, GPR183, PRDM1, CXCL10, QPRT, FGF10, SFRP4, MLC1, ITGA3, NAMPT, ANGPTL2, RETREG1, CARNS1, CXCL3, GPX3, P4HA3, CD83, CKB, OLFML2B, FGFR4, IGFBP1, BMPER, PLAUR, CR2, MPV17, HES6, ESRRG, FLT4, LRRC2, TRIL, PITX3, CA12, ADRB2, TRIM63, DNAJB9, TSPAN5, HSPH1, SERPINE2, CX3CL1, SLC38A4, CACNB2, GLUL, MYMK, DNAJA4, SLC19A2, ATP1B3, HNMT, SLC25A5, NR4A3, HMGCLL1, SETBP1, CSRNP3, TNFSF10, ZFAND2A, ANKRD1, VTCN1, SLC16A3, DNAJA1, IRS1, KLF5, HSPA4L, C5AR1, SGMS1, FCGR3A, ADCY10, NFKBIZ, MASP1, DNAJB4, LGALS9, GATM, FADS2, DGKD, CCN5, SDC4, SLC6A17, PEG3, ATP1A1, PTPRF, FIBIN, DUSP5, AQP4, COL27A1, SRXN1, C1QTNF6, NOTCH3, CD163, ZNF566, PDGFRB, PTPRD, CCL21, GABARAPL1, PDE3A, COL21A1, EDN1, LLGL2, CRYL1, IRF1, GBA1, CNTF, CD248, KLF15, COX4I2, FZD3, MYH11, LIF, DIO2, PROX1, C3AR1, FZD8, FKBP5, GFPT2, ATP1B2, SOCS3, EPHX2, ALB, SLC3A2, FADS1, CLDN1, ELOVL7, IRS2, APH1B, SEMA3G, ASPN, DACT3, HSP90B1, CRELD2, IL7R, SOX7, HK2, ZBTB43, FOSL2, ATF3, MEOX1, PGR, PRR33, HSPA1A, CTH, SLC7A5, PIK3R6, SLC43A2, BHLHE41, RGS1, LRRC17, MAML3, SLC1A5, CEBPD, CA4, IL3RA, ACOT2, KCNH2, FOXO1, FAM110C, PDGFC, TYRP1, DKK1, ANGPT1, AMOT, DTX1, HFE, WNT5A, PTGS1, PDXK, ANGPT4, CCL2, TIPARP, ADORA2B, MYH6, HMOX2, BMPR1B, NR2F1, ATP2A3, AQP1, TBXA2R, CYP19A1, PPARD, SLC1A3, NPC1, ACTC1, FZD5, ACKR1, TFCP2L1, TAGAP, RTN4RL1, HMOX1, ISLR, ECT2, FGA, FSTL3, CENPT, IYD, PYGL, TLE4, CXCL14, NPR1, GPD2, TCF15, HSPA6, ZSWIM4, SLC38A3, DLK1, SLC39A14, CRLF1, PDGFD, NUPR1, SLC26A2, ISYNA1, SPSB1, ACTA2, ABHD2, MYC, PTGDR2, GAB1, VCAM1, NFKBIA, THBS2, SLC7A8, ELL2, SLC6A6, MXRA8, GLCE, NTN1, MT2A, TH, VEGFD, DBP, EGLN3, FGFR3, MSTN, NGFR, HS3ST5, BACH2, NR4A2, FGF18, PPARGC1A, PLIN2, SLC30A3, EYA1, FTL, IKZF2, PDPN, F2RL2, SFRP2, MT1A, HSPA5, CSRNP1, MAFF, PRKAG2, FGD2, FST, WFIKKN2, SSC5D, DACH1, ARHGAP22, PCK1, TMEM119, PLIN1, NECAB2, CANT1, SLC5A6, MEDAG, TLR5, FGG, H2BC21, MANF, IER3, PDGFRL, CCRL2, PRKG2, LTF, CPA3, PTX3, PPARA, FGB, CD9, PDK4, RASL10B, SLC8A1

Column: 12864_2026_13308_MOESM1_ESM.xlsx-Table_S15-Table_S15_Specific_information_on_the_25_hub_candidate_genes
Genes (24): CEBPD, VCAM1, HSPA5, MYOD1, CXCL10, HSP90B1, FOXO1, PPARGC1A, CCL21, CXCL3, DNAJB4, DNAJB9, HSPA1A, LTF, HMOX2, HSPH1, SOCS3, IRS2, HMOX1, HSPA6, DNAJA1, EDN1, FCGR3A, CCL2

Column: 12864_2026_13308_MOESM1_ESM.xlsx-Table_S26-Unnamed_11
Genes (288): FLOT2, MASP1, SLC1A2, ADAMTS13, FAM163A, TULP3, TMEM50B, PSD3, KRTCAP3, LOXL4, MAB21L4, ABR, CAV3, CENPA, WFIKKN2, F7, GPRC5C, NRIP3, PALLD, GPR20, MB21D2, NLK, CLDN4, PTGDS, MAB21L1, JAKMIP3, SCX, PRKAG3, MEF2C, DZIP1L, ZBED3, HSPA1L, ABTB1, NFATC1, OR10AC1, PEG10, AGO2, WASF3, SLC22A2, ZAR1, KLC1, NLRC3, SIX5, PPDPFL, TMEM119, RPS29, RAB3A, ALOX15B, PKMYT1, FSIP2, SOBP, MYOZ1, CFAP144, UBE2S, MEST, PDCD1, BHLHA15, DCDC2C, SLC6A9, PSPN, EEF1D, MTRFR, IMPA2, FKBP6, ECHDC3, SPAG8, SNTB1, SMTN, ARSD, GPT, FBXO44, LCP2, SLC15A3, KCNC1, NEK6, ARHGEF7, BMP8A, GHRH, FGFR2, ECE1, LRRC14B, PPM1F, HEMGN, ARHGEF25, CTNNBIP1, SLC7A4, MYADM, ACKR5, CANT1, HOXA9, PLOD1, ASRGL1, TPM4, AJM1, H2AC19, RTKN, CASKIN1, ITGBL1, SIM2, GPR152, ATP1B3, SNUPN, HOXB5, HOXA4, HOXC10, FBLN2, PAPOLB, GRK7, BCOR, CRISPLD2, SV2C, CEP170B, CHRNB3, SEH1L, MTA2, THAP7, LRRC74B, HOXB4, RSAD2, MPO, SPACA4, ZBTB42, POLR3H, TMEM230, GPR62, HHATL, MAP1B, GGT1, PKP1, HOXA7, ALDH1L1, ACP4, LRRFIP1, H1-7, GLB1L3, CCDC9B, IGFALS, NPPA, ACOX2, SCNN1D, CLDN1, AGAP2, SACK1A, HTRA4, MEOX2, EFNA1, PEG3, ADGRF5, RNF112, NFKBIB, TEDC1, ASTN2, HIC1, IP6K3, NARF, MEIOC, KBTBD11, TEX29, WDR97, VGLL2, SPECC1, SH2D5, SP140L, KCNQ4, EMX1, TRIM63, DNLZ, ITPRIPL1, SERPINH1, OTULINL, SCN2A, MAPK11, KIF19, CACNG1, FSTL3, SLC41A3, RHOF, SP5, DGCR2, DGKD, NGEF, USP2, DBNDD1, FUT7, LSP1, GPR132, FOXK2, C1QTNF9, MYADML2, PANX2, MYMK, NAPRT, NUPR1, TNNC2, DISC1, CRYGN, BCR, KCNA7, INAFM1, SLC22A31, CBR3, EBF3, HVCN1, CHADL, PDGFRA, MAGEL2, SLC4A11, UBQLN1, PROZ, STK24, ABCA13, PTH2R, NKD2, EIF4EBP3, CLPTM1L, ARAP1, CD151, PODN, CCM2, MCRS1, SMTNL1, XPO6, ABO, OCSTAMP, PHETA2, MAP3K10, EVX2, FOXF2, SLC29A4, CENPB, ARHGEF19, DZIP1, CD300LG, FLRT1, INKA2, MAMDC4, PKNOX1, KHDC3L, GDF7, ABRA, DCC, PMAIP1, TMEM128, NPB, HSPB3, MTA1, E2F2, ATP4B, GRIK5, PMEPA1, ADAP1, MAPDA, CXCL2, TMEM88, FOSL2, CD27, NR2F1, TMC4, PDZD4, RAPSN, OIP5, UHRF2, GPR26, EEF2K, BARX2, DIPK1B, INSL3, TRIM58, CPSF4, FBXL22, NSD2, WNT10A, CHAC1, MAP3K7CL, ALDH1B1, SHH, TMEM204, GCLC, TRIM25, CNTNAP1, SLC17A9, CNTF, HOMEZ, RAX2, TFPI2, ELL, LRRC71, NNAT

Column: 12864_2026_13308_MOESM1_ESM.xlsx-Table_S26-Unnamed_12
Genes (168): CDKN1C, TFEB, PEAR1, EEIG1, BIN1, DDOST, TBX1, TUBA3E, POLR2C, HOXA9, STPG4, ABI3, BCR, FRAT1, TXNRD2, SAMD11, ATAD3A, GRN, PPP1R9A, ZNHIT3, PTPN1, SCYL1, BAK1, GGA1, MATCAP1, BNIPL, ZNF827, INPP5A, HOXA7, PCNA, ALKBH7, FOXK1, RHBDF2, HOXA3, TTYH2, MTNR1B, ZNF503, CUEDC2, IL4I1, TRMT112, RNH1, PPP1R16A, KIF25, MAPK15, HOXB6, LMTK2, SCARF2, SWAP70, TBX3, EFNA5, F10, KCNK4, E4F1, MPEG1, ARL6IP4, PTPRCAP, DTX3, ALDH1L1, OTUB1, SMG6, FAM43A, POLA2, CRHR1, TMEM120A, CACNG4, SP5, PSAPL1, CA11, RIN1, ALLC, RASSF4, PLXND1, MED16, XRCC3, SLC10A4, LSMEM2, CGNL1, CHKB, SOCS1, KCNK13, EEF1D, RAX2, EGFL7, SLC25A39, CLASRP, MCF2L, DECR2, ITIH5, LYL1, NKX2-3, ASIC4, ADORA2A, NRBP1, USP40, ATXN1, MUTYH, IFITM1, SLC16A3, BRICD5, AAMP, AP2S1, ECHS1, DMRT1, CDYL, SPINDOC, RHNO1, FOXD3, CGREF1, TOMM40, WNT7A, ATPAF2, BLOC1S1, C1QTNF8, SLC37A3, RNF166, UBE2S, TAF4, EDC4, CASZ1, GPC1, CSNK1E, SLC6A19, SYTL3, ITPK1, TSPOAP1, ISLR2, SLC30A2, HOXD11, SPACDR, CRISPLD2, MNMIP1, EXOC6, SLC8A2, LRRC61, SLC12A7, RPS6KA2, PRSS57, BRF1, CBR1, GPR35, AJM1, UBR4, PITRM1, SNAI3, PKP1, PXDC1, OSBP, ELOVL3, SULT4A1, GATA2, LPXN, MAX, JAK3, SOX8, DNASE2, ICAM1, PPARG, SPART, TULP2, FOXI2, CACNA1I, JAG2, PAXX, PPP1R15A, PDGFA, THYN1, KIF13B, DHX16

Column: 12864_2026_13308_MOESM1_ESM.xlsx-Table_S26-Unnamed_13
Genes (749): GPC1, PTPRF, MMP11, RAB17, DTX2, RIN3, TSPEAR, RFTN1, NEDD9, SPRYD3, CARNS1, GNAT1, LRRC71, TRIM8, KRTCAP3, ERBB2, PITPNM3, HDAC4, ITPRIPL1, IGF2R, SEMA4B, LRRC14B, PHETA2, RHOF, SLC29A4, TERT, TACC1, MBOAT7, STK24, VPS37B, GRIN2C, GAL3ST2, ST8SIA1, EDAR, RIN2, COL18A1, SLC27A5, LEMD2, PTGR3, HOXB4, GRIK5, ITGB2, TBC1D17, N4BP3, TMEM63C, TECPR1, STBD1, SLC7A4, TRIM63, USP49, ST6GALNAC1, COL1A1, PDE6B, FOSL1, ADCY5, PLD4, OTOG, ATP1B3, ICAM5, RUNDC3A, CROCC2, TG, GAL3ST3, TRAPPC10, MPO, ARHGAP25, TAGLN2, LMTK3, PKN3, ZHX2, CIITA, DRAXIN, GPR20, RNF207, SLITRK5, MYO18B, NOL3, GPR35, PMM2, HOXC4, C1QTNF9, SSC5D, TRIM56, TRPC3, ENTPD2, OTOF, CBS, ZNF710, EXOC3L4, NOVA2, MMP17, PITX3, PKMYT1, GALNT17, GRIK4, SLC2A11, DISC1, KCNF1, POLR3H, FNDC1, TBX2, NKG7, TMEM230, KCP, SLC4A11, SMTN, DOK4, AJM1, QSOX2, NLE1, MAST1, VPS52, PLEKHH3, SDS, SYNGR1, B4GALNT4, KLF4, SACK1E, DEDD2, FKBP6, TIGD5, ABCA13, PFKP, PCNX1, KRT17, ACKR5, UPB1, SLIT3, PNMA1, LZTS1, AGPAT2, EMILIN1, SCUBE1, LTBP3, POLN, GTF3C1, HLX, WIPI2, CALN1, ICAM4, CLIC3, LRRC30, ABRA, KLHL30, ZFPL1, CDHR1, CA4, TUBA3C, KBTBD12, COMMD9, CCDC88B, ATP2B2, GATD1, HSPA1A, HOXB3, PHPT1, PSPN, NRN1L, TMEM50B, PXDN, SP5, IFRD2, WIZ, DTX1, GCK, PKP3, RFLNA, FLRT1, KCNH6, AIFM3, HOMEZ, DCAF5, FMNL1, FGF9, GRID2IP, PHLDB1, GNB1L, GDNF, ZNF296, MAPK4, GJA4, KLHDC7A, LYL1, MACROD1, KCNC3, ZFYVE21, MEX3D, HR, URB1, LRTM2, CPSF4, VIPR1, METTL13, MEX3B, RNF112, RHEX, GPT, GPR62, PEBP4, IRGQ, CRHR1, SLC16A3, CENPB, SIM1, MYBPC2, ADAMTS18, UNC93B1, EHBP1L1, SYNPO2L, PTPRT, LHX2, ADGRB1, MAPK11, MEX3A, KCNG2, NYAP1, IQSEC3, HIVEP2, KIF17, ALOX12, FGL1, RNF114, INPP5A, TVP23A, WNT3A, ADRA1D, RTL1, ABR, RAB11FIP5, MEGF10, NOC2L, TNNI2, CD81, SHISA2, ROBO4, SCAF8, TBX1, TNNC2, TH, MYT1L, AMZ1, SQSTM1, IL6R, CA6, GPRIN2, ACSS1, CTNNBIP1, TUBA3E, WIPI1, IGSF3, SRGAP3, ZSWIM9, BCR, WNT7A, JAKMIP3, BIN1, BARX1, ZAR1, ABCB8, NEK8, MAB21L4, MEST, BOP1, CDH23, MISP3, MST1, ZNF217, NIP7, PWWP3A, GPR135, HHATL, LRSAM1, ITSN1, RHBDD2, GLI2, CD40, CCDC106, MDFI, SPTBN5, PTPN3, MZF1, CNNM3, FAM222A, TNXB, TNNT3, CARMIL2, FOXI2, NID2, SLC22A31, TGFB1I1, HERPUD1, DLL4, PRKCG, MTHFR, HSPB8, CCDC40, C1RL, SPON2, HSPB3, CLDN1, CDAN1, FOXN3, ITPKB, ILDR1, ZNF385D, BLCAP, HNF4A, REEP6, CA3, DTX4, RAD52, EHD2, HMCN2, UAP1L1, TMEM184A, EFCC1, CHST8, ARHGEF7, MATN1, TNIP2, BAG1, CENPA, MYO5B, EVA1B, GPR152, DCC, INAVA, NPB, STAU1, CHD6, MAB21L1, TNNI1, PPFIA4, MGARP, INTS1, PLCL2, WDFY4, TEPSIN, SDK2, FBLN1, TRIB3, PALLD, FZD2, PPFIA1, MAFG, NUP210, ECHS1, FZD8, COPZ2, CXCL2, CAV3, ADGRF5, JPH1, FARP1, VPS26B, CHMP6, NPAS3, CCR10, ADGRG5, RAI1, WDR97, WNK2, RCC1, KCNH2, TRPV6, NEURL1, CD248, RSPO1, CFAP144, KIF19, FMNL3, CCDC185, FUT7, NR4A1, EVX2, ACOX2, FHOD3, CNTF, HRC, TNK1, ADAMTSL4, CACNA1I, MATN4, PRDM1, TSSK1B, MGAT3, PITPNM2, TTLL9, GPBAR1, TMEM134, PSD4, FCGRT, ARHGAP4, ATCAY, NHLH2, PLCH2, POLRMT, COPS7A, FAM43A, ADAMTS15, CLDN4, FAAP100, RANGAP1, HOXA9, APCDD1L, GATA6, NYX, OPLAH, TBC1D14, UBR4, CRX, SPSB4, DZIP1, PGP, ATPAF2, MNT, FAM171A2, CCNP, ERN1, EEF2K, FBXL5, RDH5, PALM2AKAP2, FSTL3, TENT5A, TNFRSF19, HOXB9, KCNE4, MAGEL2, PTPRU, ADA, KDM6B, KLF2, SLC12A3, LRIG1, JAG2, GATA5, NRXN2, SLC25A1, TAL1, ASTN2, RAPSN, FIZ1, CACNG1, HPDL, EIPR1, ARHGEF19, PCDH8, TUBGCP6, DNAH17, LEFTY2, KREMEN2, ADAMTSL2, KCTD7, SACK1A, RHPN2, JAKMIP1, PPP1R13L, TBC1D24, PADI3, GPR26, SIGIRR, PRRX2, DLL1, EMILIN2, NEDD4L, ESRRA, ISLR2, DERL3, DHRS13, KHK, MAB21L2, CHPF, GIT1, IRF2BPL, SYNPO, PPP1R3G, ARHGEF1, MXRA8, SLC22A2, ACP5, IGDCC3, FGFR4, PIK3C2B, NLRC3, CELA3B, PSD3, ASRGL1, PPP1R12B, OR10AC1, DGCR2, SPOCK2, TNS2, DOCK4, BSN, EFNA2, TBX3, SLC30A2, KIF26A, RARRES2, MAMSTR, TARBP2, RUVBL1, ZBTB4, PCMTD2, SLC7A14, LRP2, PKD1, SCNN1D, FUT1, TRABD2B, PINK1, XPO6, RIPOR3, SLC20A2, KHDC3L, BRF2, SLC15A3, ZNF771, DSP, NAPRT, KYAT1, IRS1, LCMT2, CCDC141, LOXL4, HSPB7, SYNE3, AKAP12, IL3RA, RSAD2, LBX1, ZFTA, PLXNA2, CYP27A1, GATA2, LNX1, LDLRAD3, MAP3K10, EZR, HOXA11, MED15, CFD, SF3A1, DENND2A, FBXL22, SLC41A3, TANC2, CACNG4, STARD10, RRP12, PLCB2, WDR81, GASK1B, FAM163A, QRICH2, MADCAM1, SMAD7, MB21D2, CHAC1, H1-7, SMTNL1, GRIN2D, PRRT1, HIVEP3, LTBP4, RXRA, TEDC1, PRKCA, ASS1, DGKD, PPP1R15A, CPNE5, SLC8A2, WNT6, DDR1, MAP3K11, MRC2, SLC45A4, NKX2-5, RAPH1, GAREM1, DYRK1B, BACH1, C2CD4C, CACNA1A, TSC2, IFFO1, MAZ, SH2B1, SACK1H, LRP5, PLEKHM1, NDOR1, DISP1, DGCR8, SEMA5B, PPP1R9B, ZMYND8, NAALADL1, VIPR2, COL7A1, MAP3K7CL, DISP2, MLST8, CHST6, FAM110D, ETS2, PODN, FGD5, ZBED3, NPAS1, ZAP70, FBXO2, TMEM240, INSL3, CACNA1S, FAM171A1, UBQLN1, SHROOM1, POLR3B, FUZ, SLC25A25, PTK7, HIC1, CD93, ALOX15B, IPO9, NR2F1, CATSPERG, TIPE1, SPRN, SEMA4C, CPT1B, SH2B2, RPS6KB2, RHOD, VWA5B1, FCAMR, COL5A1, DAG1, TRIM58, ARAP3, LRP1, SLC39A13, PEG3, IMPA2, CHAT, DRC3, LRP4, KCNC1, PRRT3, MYADML2, BEST2, CES3, WNT10A, FBXL15, LRP8, HSD17B1, NNAT, PLXDC1, SLC25A45, ITGBL1, RUSC1, FAM167A, TBX18, CDC45, RBM15, RPS6KA2, LIMD1, ABCG8, PIEZO1, IRF4, FOXK1, NUSAP1, TRPV3, MAPK8IP1, NMRK2, ZBTB42, PYGM, ADAMTSL3, SCAP, SLC22A23, SLC35E4, CRACR2B, HSPA2, H2AC19, TIAM1, TNRC18, HSD11B1L, IGFN1, SAFB2, DNASE1L2, DMPK, STRN4, MYO6, NUMA1, MTRFR, NLRP6, MEGF8, PRRC2B, IGFALS, RASSF10, PHOSPHO1, DHX34, ING5, ARHGAP27, REN, SCARF2, HOXA4, TRAF3, FAM110B, BSND, SPEG, WBP1L, ACP4, SLC6A9, CNOT12, MYH14, SHANK3, HAPLN2, GRIP2, ABCA4, CNTN2, DCDC2C, ST3GAL2, TRIM25, PCNX3, AMOTL2, KIF1A, EML3, KLC3, MAGI1, HBM, CCM2L, ARMC6, SNTB1, AGAP2, CYB561, GRK7, TFPI2, LMTK1, ENKD1, MSANTD1, PGGHG, SDF4, USP36, SLC12A7, ARPC1B

Column: 12864_2026_13308_MOESM1_ESM.xlsx-Table_S26-Unnamed_14
Genes (1176): OPTN, USP42, TXNRD2, MOK, JPH3, CDX2, TSHZ2, RADIL, PHF19, KCNT1, CHMP6, SSBP3, TTLL9, MARCHF8, OLFM1, SRBD1, LRP2, GPRC5C, IGSF21, ZC3H3, MAN1C1, HEG1, COL8A1, LMF1, INPP5A, SLC6A3, SEMA4C, EEFSEC, ADORA2A, SGSM1, CD99, ERC2, CDHR1, TBX18, PCDH1, RANGAP1, DRC11, GDF6, GATD1, PIEZO1, OXTR, UHRF1, PPP1R13L, CDAN1, TBX3, RXRA, PIK3C2B, PTGDS, TTC7B, CCDC85C, ERG, MCU, ANO6, VRK1, STAU1, ZNF385D, MYO10, TMEM72, KREMEN1, AKAP12, METTL13, LRRK1, ARHGAP8, KHDRBS2, SMARCB1, TCN2, EFNB2, LDLRAP1, DENND1B, KBTBD12, PDCD1, GRHL2, MEIS1, NMNAT2, MAP1B, MVB12B, TRIM63, STK24, CELA3B, TNNI1, HOXD3, PRKAG3, CHAC1, GPC1, NUP62, ADAMTSL2, ASB18, BARX1, TH, RIPOR3, PSPN, SQSTM1, BICD1, ARHGEF10, PKD1, MGLL, SCLY, PDE6B, PACRG, ATP11A, NEU4, COLEC11, SH2D3C, LRRC71, HOXA11, ARPC1B, MB, PARVA, TNRC18, ELOVL5, EBF1, QSER1, TADA2B, CELF4, CA10, ST6GALNAC2, PLCXD1, NCF1, SMPD3, DGKD, PSD4, N4BP3, FBLN1, MYO18B, RAPSN, ACSS1, VWC2, DIS3L2, SNAPC4, NAALADL1, SCUBE1, PACC1, DOCK1, RANBP3, ARHGAP10, PEPD, CTBP2, NBEA, LTBP4, BFSP1, NKD1, VPS50, IMPA2, IPO9, DZIP1L, MYOM2, KIF21B, ZNF787, ATG16L2, TGFB1I1, SPRYD3, MYO1F, CDC45, FIBCD1, RBM20, KIF25, ZBTB46, SRC, RYR1, SASH1, MAEA, FARP1, AK8, BCL2L11, HTRA4, CNKSR3, GRAMD4, PTPRE, DENND2A, MORN1, PREX1, GPR143, RUNDC3A, KCND3, MPPED1, PITPNM3, CMTM6, SUSD4, PKP3, ERFE, PICK1, CD81, EFNA2, ASAP2, TLE3, ACOXL, LRRC27, ZBTB16, TMEM266, TENM4, SLC6A11, SLX1A, SMTNL1, RAPGEF5, TTLL2, MCC, PGS1, NFATC1, SLC39A11, KLHL30, AMZ1, WFS1, MGARP, EFCAB11, ADGRG6, SDF4, GALNT9, BIN3, BSN, ASRGL1, TMEM145, PLXND1, CROCC2, ADCK5, ABCB8, AXIN1, NPRL3, EZR, MCAT, ZFPL1, WDR37, TMEM131L, COPZ2, RUNX1, TBX4, MICAL3, CACNA2D3, ZFYVE28, PLD4, THRB, LDLRAD3, NAP1L4, SCARF2, IRF2, FGL1, FA2H, STS, SMOC2, LAIR1, IFT140, TTC7A, ADSS1, CBFA2T3, ADGRD1, MLPH, ADA, DSCAML1, ADAMTS13, PARP12, GALNT17, SLC38A10, TEX264, CLIP2, S1PR2, PRKCA, AQP1, SEMA5B, ATP13A2, SYNJ2, PRRX1, COX10, TRRAP, GPAT4, LHX6, SPNS2, PATZ1, ZNRF3, CLEC16A, PDZD2, PPFIA4, KIAA1671, AMOTL1, GABRR1, TRPV6, SLC16A3, MYO9B, NOTCH1, CARD9, FAM163A, CMIP, EXD3, ATF6B, CACNA1S, ADTRP, MADD, WT1, NAPA, EBF2, FBXO15, CRHR1, TIMP2, FAM217A, SLC6A19, KDM2B, CROCC, DYSF, RCAN2, TNFRSF19, CSPG4, AKAP7, EGFR, FSTL3, CXCL14, WHRN, CD300LG, SYT7, HM13, CDH2, RSPO1, RAP1GAP2, DTX4, MGRN1, BIN1, AIFM3, RCC1, UQCC1, SDK2, AAK1, UBC, SBF1, POLN, ENOX1, LRP1, MYT1L, LMOD1, ASPG, MAPK8IP3, COL1A1, CDK14, EIPR1, KCTD7, ADAMTS15, DPP6, SCMH1, PACSIN3, PFKP, OVOL2, COA8, CERK, LHX2, ARHGAP25, ADAMTS18, HSD17B1, ACVR1B, LEFTY2, LATS2, SMPX, ADGRB1, MBP, FAT2, GGA1, LRSAM1, KREMEN2, SLC6A9, GIT1, ITGA9, TCF4, CACNA1B, SFMBT2, INTS1, B3GAT1, ITGB2, CHAT, GMDS, UBE2E1, CSRP2, TPH2, WDFY4, PCNX3, WDR5, CCDC40, LRCH1, KYAT1, SLC14A2, CASZ1, NUP210, DCDC2C, KIF16B, NID2, CABIN1, RGS9, ARHGAP35, ZMYND8, ADCY9, HIP1R, MATN2, PAPLN, TNNI2, NRXN2, TMEM184A, TGM2, CTNNBIP1, ANOS1, ASPSCR1, MYO16, ZMIZ1, LIMS1, MTUS2, MRPS25, CFD, PLCH2, TNRC6C, RNF114, PKP1, FMNL3, NFIX, CA3, GNAI2, ITPKB, EFCC1, PLCB2, UBE2E2, ESPNL, NEK6, ALG12, COLGALT2, SH3RF1, CNNM3, TRAPPC9, NOS1, LMTK1, IFFO1, NCAPG2, GPR65, FOXF2, ALPK2, ABTB2, MMP11, GRK2, TSC2, KCNJ6, UPB1, PLSCR2, ANO2, BCL9L, CACNA2D4, MSI2, CUEDC1, DOP1B, UQCC2, MYO1B, SOX9, ROBO4, SEPTIN3, COL1A2, ALOX15B, CCND2, WWOX, MAML3, ST18, DHRS3, ENKD1, AKAP13, PLCL2, GNB1L, SCN4A, HSF2BP, MATN4, KLHDC7A, PPP5C, EFHB, NYAP1, PTPRU, WNT3, JPH4, CTIF, PLEKHA6, BCAP31, EXOC3L4, RBFOX3, JAKMIP3, CRLF3, PDE10A, TLN2, RNF170, LY6H, NCF2, SDC4, ATP2A1, RNF220, GATA3, ACOT7, ABTB3, ENTPD2, BRF1, SIM1, KCNQ1, BCR, FAM163B, PHF21B, NRN1, LYSMD2, CA4, ARNT2, GRIK5, LARS2, NRP1, TBC1D14, SLC2A9, PRKG1, FBLN2, PTP4A3, PPFIA1, LIMD1, CHKA, PRDM10, FGFR3, AXIN2, RALGDS, NECTIN1, AGFG2, RET, AKAP1, TMEM119, FCGRT, TSPEAR, GADL1, IGF2R, COL5A1, LETM1, SCRN1, BCL2, FKBP6, NAPRT, RPS6KA2, HDLBP, WNT7B, PITPNA, AFAP1, IKBKB, CBY2, COL18A1, MFN2, FRMD4A, NDST1, PVALB, IGFN1, SLC4A7, ANKS1A, MXRA8, RNF207, FAM193A, CACNA1D, POC1A, ADARB1, WSCD2, TCF7L1, TSNARE1, TTYH3, COL13A1, LRRC56, CEP68, FUZ, SNX25, CLDN12, ADAMTSL4, PODN, WDR20, SLCO4A1, SLC45A4, ZFAND3, MEGF10, N4BP2L1, KCNG2, CHD6, BDH2, NFATC2, PRKAR1B, AIF1L, TEPSIN, ETS1, HTRA1, MLC1, RASSF5, SCNN1D, KIF17, KIRREL1, RAD52, ZNF532, DBH, ANKRD23, AGPAT4, CACNA1I, CARS1, NHSL3, MYH14, PIK3R4, PRRC2B, SH3BP5, ALOX12, TMC6, MAFG, TCIRG1, LRRC8D, SREBF1, DENND3, NIP7, GTF2IRD1, ADCY5, TTC28, MPRIP, SLC9A3, CALN1, BAHCC1, TBX2, SH3PXD2A, SEPTIN2, STRIP2, CAMK4, TRPV2, WDR27, BCAS4, FAM53B, CRTC1, CBLC, BMP6, PHACTR3, SLC25A25, HOXB3, ZFAT, TG, MAL2, TCF20, DPH7, IL6R, ASAP1, QTGAL, SULF2, PODXL, MBTPS1, IGF2, SCARB1, LPCAT1, TGFB3, UBE3C, SMG6, PTPRN2, GNA12, LRRC1, SIRT2, SF3A1, WDR86, CDC37, LRIG1, HMCN2, VAV2, ARHGEF7, USP10, GATA6, ZDHHC3, PODXL2, NRIP3, MYH3, NAV2, ASIC4, SEMA4D, LHFPL2, KIF26A, SMYD4, GNAZ, BEST2, TUBA8, LMX1A, MRC2, ST3GAL3, RUVBL1, HPCAL1, ACKR5, RAB5C, TMEM230, GPX3, PER2, GCN1, OPLAH, SCPEP1, EIF4EBP3, CPT1B, SMAD3, ZFYVE21, CYP27A1, IFRD2, SLC27A5, CCDC88B, GAK, UBE2QL1, CORO7, TFPI2, LRP8, CUX1, DYNC1I1, COL27A1, KHK, FARP2, SCARA5, SH2B3, MAD1L1, THAP4, CDC42BPB, TMEM44, TNFAIP2, POLR3B, CUL4A, PRDM5, FOXN3, RIN3, ABCA7, PLVAP, GREB1, PHRF1, SYNM, EHBP1L1, MAP2K6, RGS10, PTPN1, BCL11B, EVL, ERGIC1, AGGF1, LMX1B, NTRK3, GGACT, POR, CSTPP1, SYN1, REXO4, HERPUD1, INHBB, RNF157, PADI3, ECEL1, PRKAG2, SLIT1, NQO2, SPECC1L, MAMSTR, SLC22A23, NEK7, PPP1R3G, GATA5, PLEKHH3, PDE9A, CXCL2, RAB11FIP1, PACS2, MINDY4, SAFB2, MTRFR, BEND3, IL34, SLC7A1, TSPOAP1, CNTNAP3, PHF10, PPP1R12B, CELSR1, VAC14, GRM4, CRKL, DEPTOR, SLC43A2, DNAH17, ADK, PPIF, SARDH, KLHL26, SDK1, MTCL2, TECPR1, WNK2, GAL3ST2, ADAM12, PTPRS, GDNF, SLC41A3, FAM120B, CACNG5, WIPI1, KCNJ10, DNAH8, GRID2IP, WDR25, SORCS3, LCP2, TBX1, EPS15L1, DENND11, ISL2, PDGFB, SLC7A9, TRPM5, TCF15, SDHB, KIF1A, ERN1, KCNK13, MEGF6, CTBP1, RRP12, FAM20C, DYNC2I1, ARHGEF1, ZFPM1, MAPKAPK3, NCOR2, ACTN1, LPXN, SLCO3A1, TGFBR3, OSBPL10, PKN3, MEGF9, NME9, KLC3, CAMK2A, DPF3, CLIC3, PYGM, HDAC4, TRMT61A, ABCA2, DGCR2, CTNND2, GPT, LRRFIP1, SPI1, USP7, STOM, TNNC2, JAG2, FOXN1, RALGPS1, MIPEP, AGPAT2, ACOX2, NINJ2, KHDC3L, PNLDC1, TBC1D8, ADARB2, CYGB, LBX1, GRIP2, ALDH1L1, COL7A1, GAS7, CIITA, SEMA6A, CLYBL, CRX, GBP4, MAPK4, DRC3, PSKH1, GGT1, TMEM63C, G6PD, ZNF536, MACROD1, MYH11, SYT2, PTGFRN, RGS6, EIF4EBP1, ABR, ABCA9, TRAF1, SLC45A3, CFAP144, HUNK, LRP5, PHEX, RAP1GAP, PLCG1, PTH1R, EBF3, AFDN, DCP1B, TSHZ3, TSPAN9, ADAP1, SMTN, COL14A1, CD59, NXN, MRPL54, USP36, RGMA, PTH2R, SH3BP2, CDYL, PAX6, HIVEP2, COPS7A, OSBP2, GNAS, NECAB3, PADI2, P2RX6, CFAP298, TAGLN2, SMPD4, ADAMTS14, GNA13, MEST, RARB, ONECUT2, TOM1L2, DENND1A, DEAF1, EML1, NEK8, CBR4, CLMN, ERBB2, GALNT7, FAM20A, CD9, PRDM11, PLEKHA2, MKX, CALM3, GRIN3A, FAM222A, CCDC88C, FOXK1, IL17D, SULT2A1, WNT7A, TDRD9, NIBAN2, SHANK2, DBP, RARRES2, STK4, LEF1, FADS2, DHRS13, DOCK9, HSD11B1L, IQSEC1, JAKMIP1, ZBTB7C, KIAA0232, ALPL, BCAR1, P2RX3, TBC1D22A, NTM, ENTREP1, HAND2, VWA5B1, GRIN2D, COBL, COL4A2, IL3RA, MED15, NTN1, SNX9, STK32C, ACP4, SCAMP4, SNX29, ITSN1, MCTP1, KIF13B, RPL21, PEBP4, ADAMTS16, ZP3, SND1, PTPN3, PXDN, ELMOD1, PRPF31, SNTG2, GRB10, ECE1, ESAM, CCDC9, NPHP1, MYO6, HIVEP3, FUT7, ABLIM2, ABL1, LTBP3, DENND6B, SIPA1L3, ULK1, PLXNA2, HS6ST1, VIPR2, PTDSS2, MOB2, TBC1D16, ACTN4, PALLD, ARHGEF10L, FLNB, SLC60A1, CDC14B, GPR107, TBL1X, IGF1R, PITX2, KMT2C, CDH23, NFAM1, ABCA13, TOLLIP, MICALL2, MTHFR, ERI3, FOXO1, ST3GAL2, SPSB1, SULT4A1, FGD5, GNG12, CLPTM1, SDS, TRABD2B, PTK7, SLC22A31, TSPAN18, ARSG, VWA8, ADAMTS17, PLCG2, EDAR, SMYD1, HOXC10, EN1, ACAD9, ZNF423, RHBDF2, MCPH1, FGFR2, DOK7, GPRC5B, GABBR1, ESYT2, FRMPD1, BOP1, MAPK11, DNMT3A, ZC3H7B, MST1, GSE1, ASS1, DNM2, PLEKHA5, SLC12A3, ANO1, SMAD6, ITPR1, CABP7, SORBS1, MMP17, OTOG, TULP4, TSPAN4, ALDH1A3, MYO5B, MAN1B1, TVP23A, RFC2, IFT43, CCM2L, NEURL1, PRR5L, TULP2, AGAP1, DNAJB6, SPTB, CECR2, IRF4, IP6K3, CBS, TNK1, CORO6, GGT5, EPHA2, COL6A3, AHRR, CMBL, FAM171A2, LRBA, SNED1, ITPK1, GPT2, RPS6KB2, GABBR2, ASAP3, PEDS1, NSG2, SMTNL2, NDOR1, LHPP, CRYBB1, VPS52, LAMA5, GLB1L2, FGFR4, SH3TC1, CAMK2B, S100A10, EGFL7, SH2B2, IFT54, OSBPL8, FGF2, CDK6, CHCHD6, CTDP1, CSGALNACT1, SLC8A3, FOXI2, TNNT3, TBX15, ACKR3, TEDC1, PDLIM4, GFOD1, CAP2, TP53I13, CNTN2, NREP, SYT16, BCAR3, DOK6, B3GNT2, IFFO2, GPSM1, SLCO2A1, TPP2, CACNA1H, PDE7A, CRACR2B, FARS2, MED27, CCL28, POLR1A, SLC7A5, SLC67A1, CA6, FGFR1, RHPN2, WFDC1, TRAPPC12, CPEB3, IDUA, RAPGEF1, KCNK10, HMG20B, AGRN, ITPR3, ASIC2, CDH4, DISP1, SYNGAP1, NUPR1, SIGLEC10, SEPTIN9, LEMD1, SLIT3, TGFBR2, TRANK1, TNIP2, HLX, RELT, MEGF8, ME3, JPT1, SNTB1, LSP1

Column: 12864_2026_13308_MOESM1_ESM.xlsx-Table_S26-Unnamed_15
Genes (192): HOXC10, OTULINL, FSIP2, WFIKKN2, KLC1, GLB1L3, ADAMTS13, ATP1B3, FOSL2, BRICD5, GHRH, KBTBD11, BCOR, RPS29, CCDC9B, EVX2, PPM1F, TPM4, CXCL2, PANX2, BMP8A, NLK, HIC1, MEOX2, SERPINH1, SNUPN, HVCN1, BHLHA15, BARX2, NARF, MB21D2, MTA1, LRRC74B, PEG3, EBF3, NNAT, CDCA5, TMEM128, WASF3, PDGFRA, DGCR2, TOE1, MAB21L4, PEG10, MEF2C, CEP170B, PPDPFL, CANT1, C1QTNF9, MYMK, HSPA1L, ELL, TMEM88, SV2C, INKA2, PMEPA1, GPR26, PDZD4, TULP3, PMAIP1, ARSD, THAP7, PROZ, SPAG8, SP140L, SCN2A, HOXA9, DIPK1B, GRIK5, CBR3, AGAP2, ECE1, ICAM5, HOXB4, ALDH1B1, RTKN, KCNQ4, HOXB5, TMC4, FUT7, SLC6A9, SIM2, TEX29, OIP5, SEH1L, SMTN, CLDN4, GPR132, ACOX2, ABTB1, GID4, SH2D5, DBNDD1, SLC41A3, MAMDC4, CHMP5, NEK6, PKNOX1, KCNA7, UBE2S, SLC17A9, CD27, SLC29A4, MAP1B, SCX, ARHGEF7, HEMGN, CHADL, CLPTM1L, CRYGN, CCM2, CNTNAP1, IGFALS, F7, MAPDA, HHATL, EEF1D, PLOD1, CNTF, GCLC, SP5, CD151, SIX5, MAPK11, MEST, ARHGEF25, TMEM204, PHETA2, NFATC1, FSTL3, EFNA1, ARAP1, LSP1, CHRNB3, ABO, IMPA2, RAPSN, GDF7, MASP1, EMX1, MEIOC, KIF19, VGLL2, SLC1A2, MAP3K7CL, AGO2, GPRC5C, NGEF, GPT, ASRGL1, NSD2, SCNN1D, E2F2, SHH, INAFM1, MYADM, WDR97, HOXA7, ECHDC3, COG8, CRISPLD2, NFKBIB, NAPRT, SPECC1, SPACA4, PTGDS, FOXK2, ABCA13, CASKIN1, RAB3A, PDCD1, UHRF2, FOXF2, MTA2, ABR, RAX2, NPPA, PAPOLB, MYOZ1, DNLZ, FBXO44, SOBP, FLOT2, MCRS1, USP2, LOXL4, OCSTAMP, TNNC2, ATP4B, ASTN2, ADAP1, NKD2
